Paper: PMC8503650
Gene lists read by software from the paper's tables and supplementary files (Rummagene). Names were converted to human gene symbols, whatever the organism studied; row order is not kept.

Column: Table_1.xlsx-S4-Supplementary_Table-S4_Gene_list_of_extracellular_matrix
Caption: Click here for additional data file
Genes (272): SLIT2, SMOC2, COL6A6, FGL2, NTNG2, ACAN, RSPO3, CHADL, OGN, DMBT1, SPON2, OTOG, LTBP3, FGL1, DPT, SBSPON, OMD, THBS2, ZP4, SNED1, NID2, SRPX2, COL10A1, IGFBP4, FBLN5, FGB, FBN2, FBN3, COL16A1, IBSP, COL8A2, MATN4, ABI3BP, TNR, LAMA5, SRPX, LAMC3, LUM, LGI4, SPP1, VWDE, CTHRC1, FBLN2, SPARCL1, PAPLN, HAPLN3, COL5A1, COL2A1, MFAP1, CHAD, LAMA3, BGLAP, LTBP4, IGFBP5, IGFBP6, VWA3B, COL6A5, HAPLN1, TGFBI, COL19A1, MGP, THBS1, PRELP, EFEMP2, COL6A3, COL11A1, OPTC, VIT, BMPER, AMELX, TECTA, IGFBP2, SPON1, OIT3, BSPH1, MATN3, COL12A1, COL23A1, COL4A5, VWA5B1, LRG1, ELSPBP1, MMRN2, MFAP4, NELL2, COL20A1, HMCN1, VWCE, MFAP2, LGI2, COL4A2, COL26A1, DMP1, CCN2, VWA5B2, IMPG2, SVEP1, PRG2, RSPO4, COL15A1, AMELY, EMID1, IGFBP3, IGFBP7, COL13A1, COL4A4, THBS4, NTN4, FGG, HMCN2, NDNF, EMILIN3, CRISPLD2, TNFAIP6, SPOCK1, POMZP3, RSPO2, PODN, ASPN, NCAN, ESM1, LAMB3, CCN1, KERA, CCN6, VWA7, LAMC1, ZP1, COL5A2, MFGE8, PCOLCE, IGFBP1, COL14A1, IMPG1, AMBN, LAMA2, BCAN, ADIPOQ, SPARC, IGFBPL1, LAMB4, ZP3, SLIT3, EDIL3, FBLN1, COL17A1, INTS14, PRG3, COL18A1, EMILIN2, PXDN, SMOC1, HAPLN2, FRAS1, COL5A3, LAMA1, SLIT1, LTBP2, EGFLAM, COL22A1, FMOD, FNDC7, LGI3, COL9A1, GLDN, NTN5, MXRA5, NTNG1, COL4A1, LAMA4, VWA1, MATN2, CRISPLD1, FNDC8, NELL1, BGN, COCH, FGA, MATN1, COL4A6, CRELD2, THBS3, PXDNL, TINAG, COL9A2, COL11A2, COL4A3, AGRN, INTS6L, COL25A1, CDCP2, LTBP1, PRG4, COMP, MFAP5, TNN, ELN, PCOLCE2, DCN, MFAP3, VTN, NTN3, AEBP1, SPOCK2, COL8A1, FBN1, DSPP, NPNT, RSPO1, SRGN, FNDC1, EYS, LAMC2, COL1A1, COL21A1, GAS6, HAPLN4, PODNL1, TNXB, IGFALS, EPYC, LAMB2, VCAN, VWF, FN1, COL9A3, CCN4, VWA5A, THSD4, LGI1, COL6A2, COL28A1, NTN1, OTOL1, COL24A1, VWA2, CRIM1, TNC, FBLN7, ZPLD1, COL7A1, ECM2, KCP, MMRN1, HSPG2, COL3A1, EMILIN1, TSPEAR, COL1A2, CCN5, NYX, TINAGL1, CILP2, TECTB, ANOS1, MEPE, SPOCK3, LAMB1, ZP2, COL27A1, COL6A1, CILP, COLQ, CRELD1, RELN, ECM1, EFEMP1, TSKU, POSTN, IGSF10, VWA3A, NID1

Column: Table_1.xlsx-S7-Supplementary_Table-S7_Common_differential_ECM_genes_between_ECM_score_high_and_ECM_score_low_group_among_four_cohorts
Caption: Click here for additional data file
Genes (67): FBN1, POSTN, IGFBP4, FBLN5, TGFBI, COMP, IGFBP3, PCOLCE, CILP, MFAP4, EFEMP1, IGFBP5, IGFBP7, COL6A2, ABI3BP, COL10A1, COL1A1, THBS2, DCN, MFGE8, MMRN1, COL5A1, FMOD, TNC, NDNF, SRPX, SPOCK1, COL5A2, SPARCL1, BGN, SBSPON, EFEMP2, COL4A2, EMILIN1, MXRA5, CRISPLD2, THBS1, LAMC1, SRPX2, VCAN, PXDN, OGN, IGFBP6, MFAP5, THBS4, COL16A1, FBLN2, COL4A1, LAMA2, FGL2, COL14A1, COL1A2, AEBP1, SPARC, ECM2, OMD, COL3A1, MGP, SLIT2, DPT, COL15A1, COL6A3, SPON1, LUM, COL8A2, COL8A1, FBLN1

Column: Table_1.xlsx-S13-Supplementary_Table-S13_Spearman_correlation_between_ECM_in_Meta-cohort
Caption: Click here for additional data file
Genes (97): COL6A2, LGI2, ASPN, LAMA2, COL1A2, RELN, LTBP1, EMILIN1, COL6A1, SPARC, SLIT3, VCAN, FBLN5, COL21A1, PXDN, POSTN, FGL2, NID1, SPARCL1, SRGN, MMRN2, FBN1, IGFBP5, SVEP1, COL11A1, LGI1, MMRN1, VWF, COL5A1, COL6A3, GAS6, OGN, LAMB3, LAMA4, MFAP5, COL5A2, COL8A1, MXRA5, FBLN1, COL14A1, COL5A3, FGB, SPON1, SLIT2, LAMB1, COL3A1, MFAP2, EFEMP1, THBS2, COL18A1, THBS4, FMOD, PCOLCE, COL4A1, COL15A1, MFAP4, MFGE8, IGFBP7, COL4A2, SRPX2, COL16A1, FGG, COMP, LAMC3, LAMB2, ECM2, LUM, TGFBI, CILP, THBS1, LAMC1, THBS3, TNFAIP6, CRISPLD2, SPOCK1, DCN, PRELP, EFEMP2, IGFBP4, COL1A1, MGP, COL4A4, SRPX, IGFBP6, COL10A1, BGN, COL8A2, DPT, LTBP4, ELN, LAMC2, FBLN2, NID2, TNC, OMD, ECM1, HSPG2

Column: Table_1.xlsx-S13-Unnamed_1
Caption: Click here for additional data file
Genes (31): CRISPLD2, CILP, EMILIN1, LAMA2, FGA, AEBP1, FGB, LAMA4, FBLN1, GAS6, DPT, EFEMP2, FN1, SPOCK1, COMP, FBLN2, IGFBP5, ECM1, FBLN5, ELN, FBN1, IGFBP3, IGFBP4, ABI3BP, EMID1, FGL2, LAMA3, EFEMP1, IGFBP6, ECM2, IGFBP7

Column: Table_1.xlsx-S13-Unnamed_4
Caption: Click here for additional data file
Genes (71): MFAP5, MMRN2, THBS4, COL10A1, PCOLCE, TNC, SRPX2, THBS3, SRGN, COL16A1, NID1, TGFBI, SPARCL1, COL5A3, ASPN, SPOCK1, COL1A2, HSPG2, COL6A1, NDNF, THBS2, COL1A1, OGN, COL4A1, COL6A2, COL4A5, NTN1, COL5A1, COL4A6, MMRN1, OMD, COL5A2, NYX, MFAP3, SVEP1, BGN, COL11A1, PRELP, COL14A1, LAMC2, DCN, COL6A3, COL15A1, MFGE8, SLIT2, POSTN, MFAP4, SRPX, SLIT3, SPON1, FMOD, LUM, COL8A2, KERA, LAMC1, MGP, COL18A1, SPARC, NID2, COL21A1, RELN, COL8A1, THBS1, MFAP2, PXDN, VWF, COL3A1, VCAN, TNFAIP6, COL4A2, COL4A4

Column: Table_1.xlsx-S13-Unnamed_5
Caption: Click here for additional data file
Genes (77): COL6A2, SRPX2, MFGE8, MFAP1, COL10A1, COL11A1, LAMA5, POSTN, MATN3, COL1A2, COL4A3, OMD, VWF, MMRN2, LAMB2, MFAP4, SPARCL1, THBS3, PXDN, TNFAIP6, BCAN, COL14A1, ASPN, TNC, COL15A1, COL4A2, NDNF, COL5A1, COL4A4, COL1A1, LGI2, COL4A5, BGN, MFAP2, COL6A1, FMOD, PCOLCE, RELN, LAMC1, SPARC, COL6A3, SLIT2, SVEP1, LGI1, COL8A2, COL21A1, MXRA5, COL3A1, THBS4, MFAP5, PRELP, THBS2, MMRN1, COL5A3, MGP, LAMB3, SPON1, COL5A2, LAMB1, LTBP1, NID2, SRPX, LTBP4, THBS1, OGN, DCN, COL16A1, SPP1, LAMA4, TGFBI, COL8A1, LUM, NID1, COL18A1, NTN1, COL4A1, SLIT3
